Paper: PMC6329480
Gene lists read by software from the paper's tables and supplementary files (Rummagene). Names were converted to human gene symbols, whatever the organism studied; row order is not kept.

Column: OTT-12-433-190146.docx-0-Symbol
Caption: that interacted with miR-302 cluster were analyzed with TargetScan 7.2 and starBase v3.0 software (**Table S1**)
Genes (609): ALG9, FAT4, SBF1, CTSA, ZBTB33, DCAF12, QNG1, CPEB4, TRIP11, PDCD1LG2, ZDHHC8, PXYLP1, RPP14, AEBP2, UBN1, ABCA1, EDNRB, TSEN34, FSTL5, JAZF1, CRTC2, FEM1C, MYLK, ZBTB9, RIT1, ZNF367, SNRK, PALS1, UEVLD, CPEB2, LCLAT1, POU2F1, PHC3, MYCN, RAB22A, E2F7, ANKRD52, SS18L1, PPP3R1, ST3GAL1, ZBTB41, ABRAXAS2, REST, UBE2Q2, ABI2, PHF6, MTF1, KIF3B, PIGA, TNRC6A, B4GALT6, ASAP1, ANKRD54, HOOK3, RB1CC1, TENT5C, WFS1, ARL4C, LRP8, SRSF12, TNKS2, CMKLR1, MYO1D, HS2ST1, PDCD4, PLXNA1, NFYA, IP6K1, KDM2A, FOXJ3, MSL1, YWHAZ, GLO1, WIPF2, TMUB2, HP1BP3, RDX, MLLT6, NR4A2, NFIA, BCAT1, TRPS1, ITGB3, PON2, MANEAL, TUSC2, SAR1B, RSBN1, CCND1, GPR180, PRR16, ATF6B, APP, TRIM44, FZD6, SBNO1, USP42, ARID5B, ISM2, RRAGD, BAHD1, PCGF5, RBBP7, NUFIP2, ZNF236, SMAD2, TIPARP, PLAG1, RHOC, IQSEC1, GLIS3, UNKL, LATS2, DKK1, SDC1, TLE4, TIMP3, ZBTB47, TP53INP1, SYNRG, ZNF2, SPOP, CCND2, TMCC1, MIB1, SPRED1, ZKSCAN1, HAUS5, EZH1, PRDM4, FYCO1, ADRB1, CDC25A, MLLT10, MEF2C, RAPGEF2, ANKRD13C, CMPK1, RAB11FIP1, HIPK3, ABL2, MAP3K11, PRKACB, ERI1, CDC27, ARID4A, E2F1, SLAIN2, RBM33, RAD18, RABEP1, FOXK2, ARHGEF7, DNAJC27, DYNC1LI2, RNF38, BAMBI, RAB8A, KMT5C, SLC33A1, AGFG2, ATXN1, PIGM, E2F2, FZD3, FGL2, UNK, PRRX1, DYRK4, PRRG1, TWF1, MINK1, PLEKHA3, SLC39A6, ATXN7L1, CFL2, MAP1B, ENTREP2, TRIM2, LEFTY1, ARHGAP29, COL4A2, TXLNA, SUZ12, SQSTM1, ADAT2, MCM3, FOXO3, LCOR, YTHDF3, TNRC18, HK1, CRK, IRF2BP2, TAGAP, ARHGEF3, PPARGC1B, MXI1, TMEM170B, AHNAK, STK38L, MYOCD, REEP3, MARK1, VEGFA, IGF2BP1, TNRC6C, DYRK2, ELK4, ASF1A, SIRPA, RALGDS, RPS6KA2, LIF, CDC23, RUBCN, ZBTB5, BTBD7, HECTD2, ASF1B, BMPR2, MFN2, UBR3, POLR3G, NHLH2, ASXL2, SP3, CHD2, PLEKHM1, GINS1, FGD4, BCL7A, TRIM36, FAM169A, SMNDC1, SNTB2, BRWD1, EFNB2, TP73, CPEB3, PDK3, TANC2, WEE1, RORB, TMTC2, ALKBH5, KLHL28, ZC3H12C, AAK1, UBE2W, SMARCC2, CAPZA1, KAT2B, SLC7A2, ARHGEF10, ULK1, SNX8, RPS6KA3, SLC16A6, BNIP3L, BCL6, SLK, SUV39H2, INTS6, NHLRC3, SNX21, EMSY, CELF2, KIAA1549, HOXB3, IRF5, DNAJA2, TIMM17A, AKT1, EGFR, PURB, JPT1, SLC6A9, FNDC3A, E2F5, MYT1L, VDR, CNOT6, EEIG2, ARHGEF18, PTPN21, RAD23B, TMEM167A, BRMS1L, POLK, ITPRIPL2, ZNF597, NTN4, NCOA3, OTUD4, HNRNPUL1, MTMR4, SLAIN1, ANO6, MXD1, VLDLR, TET2, RAB11FIP5, USP53, ZNF473, TMEM123, IRAK2, KLHL15, TARDBP, RNF6, FGF9, CCNJ, BLCAP, ZFPM1, ARHGAP30, YOD1, TAOK2, RETREG3, NR2C2, RUNX2, LAMA3, ZBTB43, CXCL8, HIP1, NR4A3, RGMB, CERS6, POLQ, LHX6, PRRG4, TOX, KCNJ8, QSER1, SERP1, KREMEN1, ARHGEF17, KLHL18, FAM78A, WDR37, LYPD6, FBXO10, KLHL2, LYSMD3, PAFAH2, TNS1, SNX9, NPM1, TP53RK, SETD7, FRS2, ATAD2, RSF1, MBNL3, ANAPC16, PHACTR4, TBCEL, NFIB, TIAM1, DAZAP2, ORMDL3, MCL1, PPP6C, PKD2, NECAP1, ATP2C1, PKN2, AKAP5, ACBD5, SEC62, FAM177A1, PPP1R9A, ZNF512B, CRIM1, SCD5, CLIP4, MTUS1, EPC2, RAB5C, ELOA, PFKP, SLC22A23, GDF11, ST8SIA2, HAPSTR1, SLC22A5, HAUS8, TFAP4, PBX3, JOSD1, MKNK2, HDAC4, ANKRD50, EIF5, CROT, DPYSL5, GPR137C, CNNM3, LETMD1, KLF13, RAI14, LGR4, SUV39H1, PIK3R3, ZNF148, ZFHX4, KMT5B, PLAGL2, HIF1AN, CA12, BCL2L11, RASGEF1A, EPHA2, ADAM9, TNIK, ITGA2, ITPKB, ZFYVE26, SLC9A2, MNT, NR2F2, SSX2IP, MAP3K2, UBE2R2, TLX1, PFN2, RSBN1L, LAMP2, KDM1B, RAB11A, GALNT3, SLC40A1, TRAPPC14, PPM1L, FOXF2, RAPGEFL1, DDHD1, GOLGA1, SYTL4, RORA, LUC7L2, MIER3, IKZF2, MKRN1, SYAP1, SYDE1, CREB5, SIK1, PDLIM5, FLT1, C2orf69, RBBP6, TBC1D20, RGL1, STK17B, MTMR3, ELAVL2, PDE12, WDR26, HAUS6, MBD2, FOXP1, SRPRB, CYP26B1, TRIR, PIP4K2A, RGMA, PALLD, MFN1, ZFPM2, ECT2, RECK, ITGB8, PTPDC1, FAM117A, FUNDC2, ARID4B, ARHGAP24, MMP24, RND3, PTDSS1, TMEM100, PHLPP2, DCAF6, PSD3, ZBTB7A, DPP8, SASH1, TBC1D2, WDFY2, ZRANB1, ZBTB11, BTG1, TET3, EXPH5, ZFP91, HIC2, C5orf24, ZNFX1, NELL2, CDK2, PRDM8, MFAP3L, FBXO11, USP24, MED12L, IRF9, DCUN1D1, CEP128, DENND5B, EPHA7, CDK19, CHAF1A, RELA, TMEM25, UBE2J1, TESK2, NAPEPLD, TNFAIP1, CAPN7, SLC16A9, RBL1, YPEL2, ZNF800, TRIM8, ZNF25, MBNL1, CDC40, KPNA2, DHX40, OTUD7B, CUL3, PCDHAC1, GIGYF1, MEX3A, TTPAL, EIF2S1, CDCA7, ZNF697, GNB5, DUSP2, AZIN1, ZNRF3, POPDC1, RNF216, SLC38A1, KLF3, MBNL2, KIAA0513, WDR20, UHRF2, TMEM64, GALNT17, GATAD2B, AGPS, MAP3K1, PAFAH1B1, TET1, EEIG1, PLSCR4, ABHD3, SAMD12, MTERF4, LEFTY2, METAP1, HIVEP2, IRF2, ZNF385A, ZBTB6, IPO7, TTC9, TP53INP2, ZDHHC9, RUNX1, ST3GAL5, E2F3, EPHA5, EPS8, OXR1, RPS6KA5, USP46, DERL2, ZNF436, MYBL1, TGFBR2, FMR1, GNS, ZNF362, SOCS5, NHSL3, NR2C1, PKD1, UHMK1, C2CD2, TCF7L1, PEAK1, ITFG1, OSBPL5, UVRAG, FOXJ2, UBE2B, HMBOX1, PAK2, AHR, TXNIP, CC2D1A, HNRNPUL2, SNAPIN, PAM, CCDC25
